Paper: PMC11424553
Source: Rummagene, which extracts columns of genes from supplementary tables. Genes are given as human symbols even where the study used another organism, and not in the table's order.

Column: DataSheet1.docx-1-gene
Genes (5): CCND1, H4C3, MMP3, RPS27L, TXN

Column: DataSheet1.docx-3-gene
Genes (40): ACSL4, ANLN, CDCA3, CDKN2D, CEMIP, CKB, CSF2, CXCL14, DUSP1, DUSP6, ERRFI1, EXOSC9, FGF7, FN1, FTL, GTSE1, HAUS8, HBEGF, HJURP, HMOX1, IGFBP2, ITGA11, ITGA2, ITGA8, KIF20A, KIF20B, LUM, LYAR, MAFB, MCM4, NCAPH, NCOA7, PNRC1, RANBP1, RNF152, SPARC, TGFBI, TMPO, TUBB4B, ZNF503
